Paper: PMC11395106
Gene lists read by software from the paper's tables and supplementary files (Rummagene). Names were converted to human gene symbols, whatever the organism studied; row order is not kept.

Column: ijms-25-09235.nxml-Table_1-Gene
Genes (5): HLA-DQB2 IFNG PLCB2 SMIM24 XCR1

Column: ijms-25-09235.nxml-Table_2-Gene
Genes (6): GAPDH HLA-DQB2 IFNG PLCB2 SMIM24 XCR1
